Gene lists read by software from the paper's tables and supplementary files (Rummagene). Names were converted to human gene symbols, whatever the organism studied; row order is not kept.

Genes (31): ADAM19 ANXA1 B4GALT6 CASP1 CITED2 CTSS DDIT4 F2RL1 FCER1G FLT4 GHR HMGA2 HTR7 IRAK2 KLF2 LIPG MAPK13 MET NAMPT NRAS PELI1 PHLDA1 RBPJ SPHK1 TACR1 TLR1 TLR4 TLR6 TRPM2 XDH YAP1
Column: 41598_2025_4150_MOESM1_ESM.docx-0-Gene_ID

Genes (33): ADAM19 ANXA1 B4GALT6 CASP1 CITED2 CTSS DDIT4 F2RL1 FCER1G FLT4 GHR HMGA2 HTR7 IRAK2 ITGA5 KLF2 LIPG MAPK13 MET NAMPT NRAS PELI1 PHLDA1 RARRES2 RBPJ SPHK1 TACR1 TLR1 TLR4 TLR6 TUG1 XDH YAP1
Column: 41598_2025_4150_MOESM1_ESM.docx-0-NAME

Paper: PMC12144300
